Source: Rummagene, which extracts columns of genes from supplementary tables. Genes are given as human symbols even where the study used another organism, and not in the table's order.

Genes (9): PRMT1, HDAC4, HDAC5, SIRT2, KDM5C, HDAC1, SIRT1, HDAC3, PRMT6
Column: fnmol-15-828055.nxml--Epigenetic_Target
Caption: (Table 4). (D) Finally, accumbens-specific manipulations of epigenetic proteins can also alter drug-related behaviors (**Table 5**)  Effects of NAc-specific epigenetic regulator manipulations on drug-related behaviorsHDACsHDACs (class I and II)HDACs (class I)HDAC1HDAC3HDAC4HDAC5SIRT1SIRT2SIRTsCBPG9a/Ehmt2PRMT1PRMT6KDM5CMll1

Paper: PMC9260254
